Gene lists read by software from the paper's tables and supplementary files (Rummagene). Names were converted to human gene symbols, whatever the organism studied; row order is not kept.

Genes (11): PDE5A, CAT, CYBB, SOD3, NQO1, HP, SOD1, SOD2, NOS2, ACTB, ADH5
Column: 13054_2023_4551_MOESM1_ESM.docx-0-Primer
Caption: To understand the exercise effect on sepsis, a set of **1**  Additional file 1. Table S1: List of the target gene primer sequences used in the qPCR expression analysis. Table S2: Antibodies and dilutions used in the western blot analysis. Figure S1: The protein-protein interaction (PPI) network analysis STRING

Genes (16): VEGFA, PDE5A, NFKB2, LDHA, CAT, SOD1, HIF1A, NQO1, PRKG1, SOD2, BCL2, SOD3, TLR4, HP, KEAP1, AKT1
Column: 13054_2023_4551_MOESM1_ESM.docx-1-Protein

Paper: PMC10324277
